Paper: PMC4667293
Source: Rummagene, which extracts columns of genes from supplementary tables. Genes are given as human symbols even where the study used another organism, and not in the table's order.

Column: srep17311-s2.xls-Sheet1-Unnamed_2
Caption: Supplementary Table 2
Genes (6): C2 C3 C4A C5 C6 PLEKHM1
